Source: Rummagene, which extracts columns of genes from supplementary tables. Genes are given as human symbols even where the study used another organism, and not in the table's order.

Genes (10): ITGAM, CD276, TNF, CD69, CD40, ICAM1, IL2, CCL3, FOXP3, ITGAX
Column: HSR2-8-e71283.nxml-Table_1-Top_10_genes; HSR2-8-e71283-s005.xlsx-ppi_dgree-Unnamed_1

Genes (10): SPIC, FOXP3, REL, IRF4, ZNF267, MTF1, ATF3, NFKB2, TFEC, LEF1
Column: HSR2-8-e71283.nxml-Table_3-TFs

Genes (9): CCL3, IL2, ITGAX, ITGAM, ICAM1, FOXP3, CD276, TNF, CD40
Column: HSR2-8-e71283-s007.csv--genesymbol

Genes (49): ZMAT1, ZNF461, PITX3, POU2F3, PAX1, HES5, ASCL5, ZNF417, PAX9, ZNF75A, DDIT3, FOXD4, KLF15, NANOG, PHOX2A, PREB, ESRRG, UBP1, ZNF48, ELF2, TFCP2L1, ZSCAN1, LHX9, GRHL1, SP8, ZNF750, IRF6, GPBP1, TBX22, ATF4, ZNF528, CENPS, SPDEF, GATA2, IRX2, ZNF385D, FOXD4L5, DUXA, ZNF273, CPEB1, FOSL1, TBX2, TET3, LHX1, ZNF704, RFX4, UNCX, ZNF470, KLF9
Column: HSR2-8-e71283-s003.docx-22-550_BAZ2A_1

Genes (49): RFX2, ZSCAN21, GRHL2, GRHL3, ZNF114, TBP, PIN1, NEUROD2, PRDM4, ZNF160, ZNF74, KLF7, HSFX1, ZNF202, ZBTB14, ZSCAN4, ZHX1, THAP10, ZNF584, SMYD3, DLX4, ZNF70, ZZZ3, ZNF785, CBX2, CDX2, LIN28B, NCOA1, NFE2L3, DUX4, HIF1A, HOXA11, ZNF843, MAFF, ZNF20, HOXA5, ZNF324B, HOXA10, ZNF566, TFDP1, TIGD2, SOX17, ZNF568, FOXM1, ELF3, ZNF592, ARID3C, SRCAP, ZNF705B
Column: HSR2-8-e71283-s003.docx-23-600_ARNTL2_1

Genes (47): TGIF1, KLF10, MNX1, NHLH2, ZNF426, FOXQ1, CENPA, HDX, NR0B1, ZNF302, ZNF532, ZNF678, NR1I3, ZNF223, GMEB2, FOXD4L3, THAP8, HAND2, SOX14, BCL11B, ZBTB39, ZFP69B, ZBED5, ZNF672, ZNF99, ZSCAN5B, ZFP3, MYT1L, SPZ1, EHF, USF2, ZNF365, POU6F1, HSF4, KMT2B, PURB, IRF3, FOXD4L4, FOXI3, TFAP2E, ZFP90, RBAK, ZBTB6, ZNF236, ZBTB4, SALL1, HOXC4
Column: HSR2-8-e71283-s003.docx-24-700_OVOL2_1

Genes (47): THAP7, TCF3, ATF2, PKNOX1, ZNF668, ZNF7, ZNF578, ATOH1, KLF14, ZC3H8, ZNF285, ESRRA, ZNF512B, MAFA, ZFHX4, TLX3, HOXD13, ZNF117, ZNF541, ZNF777, CPXCR1, ESRRB, POU3F4, ZNF256, ZNF546, RHOXF2B, CAMTA2, ADNP2, ZNF583, ZNF707, ZNF385C, ONECUT2, ATF1, FOXD3, HSF1, ZNF521, GTF2IRD2, SNAPC4, ZFP62, SCRT2, ZNF562, ZNF550, ZBED11, ZNF235, ZBTB16, PLAGL2, DACH2
Column: HSR2-8-e71283-s003.docx-25-800_ZIM3_1

Genes (49): SCRT1, TP63, PBX1, HBP1, NAIF1, THAP3, SOX13, ZFX, ZNF691, SMAD5, RREB1, ZNF628, DRAP1, HEY2, HOXB1, ZNF804A, JRKL, DMRT1, ZBTB35, ZFHX2, ZNF493, ZNF732, ZNF212, CHCHD3, FOXK1, POU6F2, GZF1, ZNF555, NPAS4, ZNF594, ZNF730, INSM2, ZNF24, ZNF875, AKAP8, ZFP91, ZNF226, FOXO3, TFAP4, ZSCAN20, ZNF41, PITX1, ZNF454, EBF3, ZBED4, FOXH1, YY1, ZNF608, CASZ1
Column: HSR2-8-e71283-s003.docx-26-850_ANKZF1_1

Genes (48): ZNF324, CREB3L4, ZNF716, ZNF526, SOX21, E4F1, FEZF1, VEZF1, RHOXF1, PAX2, FOXF2, DEAF1, ZNF266, HOXC10, CUX2, FOXK2, L3MBTL1, CREB1, SCMH1, XPA, ZNF621, ZKSCAN7, CXXC4, FOXA2, ZNF610, ZNF282, ZIM2, ZNF549, ZNF787, DPF3, TBPL2, PA2G4, SP1, ZSCAN29, KCMF1, ZNF343, ZNF860, ZBTB7C, E2F8, ZNF326, KDM2B, HMGN3, DMRTA2, SETDB1, KIN, ZNF420, GBX1, NFYA
Column: HSR2-8-e71283-s003.docx-27-900_MYNN_1

Genes (49): HOXB6, ZNF500, ISL1, CLOCK, ZSCAN31, ZNF124, ZNF30, ZNF446, MYF5, PHF20, ZNF217, FOXF1, PHOX2B, ZNF16, ZNF85, IRX5, HEYL, ZNF709, CSRNP3, ZNF34, GTF2I, SNAPC2, ZSCAN10, ZNF585A, TEF, FOXN3, ZNF337, ZNF674, ZNF718, SON, NR2F6, PATZ1, ZFPM2, FIZ1, ZNF664, ZNF652, LHX6, ZMAT4, RLF, ZNF567, BARX2, THAP11, HNF4G, RFX6, SIX1, ZNF696, TBX6, CIC, CDX1
Column: HSR2-8-e71283-s003.docx-28-950_EN2_1

Genes (48): ZNF708, CENPX, EEA1, TBX10, ZNF554, ZNF496, NOBOX, ZBTB40, HELT, MBNL2, ZNF687, DPF1, KMT2A, DR1, ZNF57, ZNF514, ZBTB22, ZNF408, HOXA4, REST, MYF6, ZNF486, ASCL1, ZNF564, NANOGNB, NR2C1, TFDP3, SIX4, ZBTB45, CDC5L, ZNF135, TCF12, CBLL2, HOXB5, DNMT1, SOX10, ZNF805, HOXB3, ZNF490, ZNF138, FOXC1, NFYB, MYSM1, ZNF560, ZNF596, ZNF646, ZNF574, ELK4
Column: HSR2-8-e71283-s003.docx-29-1000_ZFP41_1

Genes (47): ZNF501, ZNF653, ZNF37A, ZNF766, OLIG3, ZNF142, SETBP1, ZNF441, ZNF830, ZNF449, ZNF740, ZNF888, ZHX3, FOXN1, MLX, ONECUT1, NR1H4, RXRB, ZNF383, BNC1, VAX1, ZNF511, NFATC3, ZNF239, NR2F1, ZNF471, ZNF423, ZNF76, ZNF253, BAZ2B, ZNF706, FOXD4L1, FOXJ3, MYOG, AHDC1, ZNF699, RBSN, ZNF121, ZNF25, ZNF182, ZNF215, DLX2, TFAP2B, ARID3B, CTCF, IRX3, ZNF234
Column: HSR2-8-e71283-s003.docx-30-1050_ZNF385B_1

Genes (49): SKOR1, FOXE3, ZNF430, NR1I2, ZNF536, RORB, PRDM10, ZNF726, ZNF484, ZNF559, ZNF611, ZNF384, MSANTD4, ZBTB18, FBXL19, ZNF346, ARX, ZNF700, ZBTB41, SP9, RARB, ZNF431, ZNF713, HOXD11, ZNF793, LCOR, SOHLH1, PAX4, ZNF232, ZIC1, ZNF195, SATB2, EN1, ZNF547, ZNF155, NKRF, ZNF181, POU3F1, ONECUT3, YBX1, ZBTB33, GATA4, TMF1, ZNF184, PTF1A, ZNF445, ZNF264, ZNF837, SP4
Column: HSR2-8-e71283-s003.docx-31-1150_ZNF350_1

Genes (48): ZFP14, ZNF225, BARHL1, PRDM9, PURG, ZNF552, MECP2, TGIF2LX, SOX30, ZNF556, KLF16, ZBTB26, TET1, ZNF630, MTERF4, FOXG1, TERB1, ZNF502, LMX1A, ZNF770, ZNF823, TBX20, TBPL1, DLX5, SOX3, TCF7L1, HOXC8, ARID2, TIGD6, ZNF141, HOMEZ, ZNF570, ARGFX, ZNF563, PKNOX2, ZFHX3, LBX1, ZNF844, SIX6, ZNF229, FOXN4, HOXB7, ZSCAN18, FOXD2, ZNF606, POU4F3, ZNF473, HOXB8
Column: HSR2-8-e71283-s003.docx-32-1200_PRDM14_1

Genes (48): ZNF845, ZNF32, MEF2D, ZNF367, TFCP2, AHCTF1, FOXB1, NR2F2, HOXD1, ZNF28, ZSCAN12, ZNF132, SGSM2, CXXC1, ASCL4, SOX15, ZNF527, TFAP2D, ZNF765, ZNF721, ZNF281, PCGF6, ZNF492, DACH1, HSFX2, PRMT3, ZFP64, ZNF891, THAP6, ZNF280B, GABPA, ZNF800, NPAS3, SCAND3, ZNF81, NME2, ZNF211, ZNF879, DRGX, ZNF585B, EBF2, NFXL1, ZNF791, GPBP1L1, TBX5, TTF1, FOXJ2, ZNF529
Column: HSR2-8-e71283-s003.docx-33-1250_MXI1_1

Genes (48): INSM1, OTX1, NOTO, ZNF254, ZNF197, THAP4, ZNF675, ZNF695, FOXI2, ZNF3, ZBTB9, ZSCAN22, CHAMP1, ZNF736, ZNF772, SOX2, OVOL3, E2F6, SIM2, ZNF444, HIC2, ZNF180, DBX1, ZNF789, HOXA7, ZGLP1, NR1D2, PRDM16, VAX2, TLX2, PITX2, ZNF607, ISL2, ZNF200, ZNF572, NEUROD6, ZNF480, ZKSCAN8, ZNF615, ZNF780B, PLAG1, HMGA1, FOXO6, ZNF577, POGK, ZNF91, ATOH8, HOXD12
Column: HSR2-8-e71283-s003.docx-34-1300_ZNF557_1

Genes (48): ZNF829, DMRTB1, ZNF827, L3MBTL4, RAX2, TRPS1, PAX7, ZSCAN26, ZNF440, ARNT2, HOXC12, ALX3, ZNF443, ZNF530, ZNF865, MTERF3, THAP12, YY2, ZNF660, ZBTB10, ZNF283, ZNF436, CGGBP1, ZNF107, NR6A1, ZNF287, ZNF404, TBX19, TCFL5, GMEB1, SOHLH2, OTX2, ELF5, ZNF112, TFDP2, ZNF250, ZNF17, ZNF23, BSX, ZNF717, ZNF836, ZNF737, ZNF221, FEV, ZNF519, ZBTB49, SP140L, CREB3L2
Column: HSR2-8-e71283-s003.docx-35-1350_ZNF835_1

Genes (48): ZNF658, TBX3, ZXDB, NEUROD4, TIGD1, ZBTB47, HMBOX1, HLF, PRDM5, ZNF512, ZNF775, RBCK1, KLF17, ZNF10, ZNF345, SALL3, MTERF2, ZNF749, ZNF524, PRDM8, ZNF362, ZNF140, ZNF280D, DBX2, AEBP2, ZNF506, LHX8, ARHGAP35, REPIN1, DMRTA1, ZNF410, ZNF451, NRL, ZBTB43, ZNF320, EVX2, ZNF517, ZNF654, SOX11, MGA, ZSCAN2, ZNF14, TBR1, ZNF605, BARX1, SP3, FOXD4L6, ATMIN
Column: HSR2-8-e71283-s003.docx-36-1400_SOX5_1

Genes (49): ZNF711, OLIG2, ZNF561, HSF2, ZNF782, ZFP42, MTERF1, BNC2, YBX2, DLX1, ZNF22, SCX, NR5A1, ZNF676, SPEN, ZNF705D, ZNF419, FAM170A, WIZ, ZNF354C, MESP1, ZNF573, ZBTB21, SIX2, KLF12, ZKSCAN5, DLX6, SIX3, PGR, ZNF580, ZNF692, PHF1, ZNF571, ZNF729, USF3, ZNF233, ZNF548, ZNF780A, ZNF728, HOXD10, ZSCAN23, ZNF334, FOXD1, ZNF680, ZNF507, FOXP4, NPAS1, TSC22D1, MBD4
Column: HSR2-8-e71283-s003.docx-37-1450_ZNF260_1

Genes (49): EBF4, ZNF485, NEUROG1, ZNF286A, POU5F2, ZNF525, CARF, ZBTB24, ZFP2, ZNF684, GSX1, ZNF12, ZNF300, SAFB2, HES6, EMX1, ATF6B, SOX8, ZSCAN5A, PEG3, ZNF544, MEOX2, ZNF479, ZNF587, ZNF428, ZNF682, TCF23, ZNF575, ZNF816, ZNF280C, FOXL1, HINFP, MEIS3, OSR1, ESX1, ZNF880, ZNF33A, NFIB, GATA5, ZNF614, ZNF569, ZNF69, HOXD3, ZNF518B, KAT7, FIGLA, ZNF43, ZNF214, ZSCAN32
Column: HSR2-8-e71283-s003.docx-38-1500_ZNF667_1

Genes (46): ZNF808, ZNF595, HOXA2, ZNF100, TEAD1, ZNF644, ZNF649, ZNF397, FLYWCH1, ZBTB8B, GLI4, PRDM6, TSHZ3, LIN54, THRA, NR2E3, MZF1, IRX6, MKX, CENPT, LHX2, NFIA, ZNF418, ZNF84, POU3F3, TSHZ2, BHLHA9, SHOX, THRB, MSANTD1, HMX1, GSX2, THAP9, ZNF518A, ZNF75D, ZNF83, ZBTB20, MYRF, ZNF227, DMBX1, ZNF358, FOXO4, ZNF551, ZNF268, DMRT3, ZNF727
Column: HSR2-8-e71283-s003.docx-39-1550_ZNF655_1

Genes (30): ZNF624, ZSCAN9, ZNF670, TBX18, NR2E1, CENPB, ZBED3, ZNF616, FEZF2, FOXS1, OLIG1, SKI, MYPOP, AEBP1, NACC2, ZNF488, ZNF853, TIGD4, CC2D1A, TGIF2LY, ZNF883, ZBED6, ZBTB8A, DPRX, MSANTD3, KCNIP3, L3MBTL3, ZNF322, ZNF814, TOPORS
Column: HSR2-8-e71283-s003.docx-40-1600_ZNF761_1

Genes (9): FOXP3, ITGAX, CD69, IL2, CD276, ITGAM, CCL3, CD40, ICAM1
Column: HSR2-8-e71283-s008.pdf-344-TNF

Genes (46): RELA, IRF1, RELB, ZBTB32, IRF4, SPI1, MTF1, NR1H3, BATF3, STAT4, ARID5A, IKZF3, LEF1, POU2F2, MEF2C, HIVEP3, ZBTB25, ETV6, NFKB1, ZFP92, SP140, ETV3L, TBX21, SCML4, ZFAT, SNAI1, NFKB2, IRF8, REL, ZNF257, RUNX3, SPIC, FOXP3, ATF3, TBXT, BATF, IRF5, MSC, FLI1, TFEC, NR4A3, ZNF276, ZNF267, EGR2, ZNF318, ZBTB48
Column: HSR2-8-e71283-s008.pdf-349-TF

Genes (46): CREM, HLX, PLSCR1, PPARD, IRF7, GTF2B, ZNF366, ZNF831, MECOM, ZNF292, RAG1, BACH1, ZNF460, CREB5, CSRNP1, PHF21A, BATF2, HMX3, HESX1, NCOA3, CEBPB, SPIB, AIRE, CEBPE, GFI1, MAFB, ZBED1, NFATC1, TET2, ZNF679, NR4A1, LEUTX, GCM1, IKZF1, FOSL2, JUNB, SNAI3, PROX2, ETV3, IKZF2, MXD1, ZBED2, IKZF5, ETV7, JUND, ZNF705A
Column: HSR2-8-e71283-s008.pdf-350-SP110

Genes (46): ELF4, TP53, STAT3, E2F2, ZNF66, NFE2, STAT5A, ZNF683, GFI1B, MXD3, BCL6, ZKSCAN1, ZNF710, NR4A2, RUNX1, ZFY, AKNA, PAX5, NFIL3, LYL1, TRERF1, STAT2, NANOGP8, ZNF697, NFE2L2, NEUROG2, JUN, MIXL1, ASCL3, BHLHE23, ZNF385A, STAT1, GLMP, ZNF641, ZNF331, POU2AF1, EGR3, USF1, ELF1, RARA, TAL2, ZBTB34, DOT1L, BCL11A, ZEB2, RXRA
Column: HSR2-8-e71283-s008.pdf-351-VENTX

Genes (45): FOSB, RFX5, ESR2, TGIF2, ZNF467, ETS2, SETDB2, ZHX2, ZFP1, ZNF469, ZNF438, RBPJ, MEF2B, PBX4, TEAD3, PRDM13, SP7, ZNF878, IRF2, HSF5, ZNF394, BBX, CXXC5, MAX, TAL1, FOXN2, ZNF311, GATA1, HMX2, ZNF586, CREBL2, RORA, MEIS1, HES4, JDP2, ATF5, THAP2, PRRX2, GLIS2, TRAFD1, AHRR, ZNF671, ZNF516, TFE3, ZNF746
Column: HSR2-8-e71283-s008.pdf-352-STAT5B

Genes (46): HIC1, FOXR1, ZNF414, ZBTB17, BHLHE22, MBD6, ZNF786, ELK3, HIVEP1, AR, TCF7L2, ZNF600, ZNF319, SLC2A4RG, HOXD4, NFATC4, FOXO1, E2F5, LHX3, KLF2, PROP1, ZNF101, ZNF688, TWIST1, PRRX1, SNAI2, FOXR2, ZNF768, ZSCAN16, SHOX2, HOXD8, CEBPA, GLIS1, HOXC6, ADNP, ZNF771, ZNF175, EGR1, TWIST2, ZNF597, NRF1, IRF9, ZNF618, HOXC5, MSX1, ERG
Column: HSR2-8-e71283-s008.pdf-353-ZNF335

Genes (46): ZNF80, FOXL2, TBX1, ZBTB1, MTF2, SOX6, TP73, ZNF79, CEBPZ, ZBTB11, ZBTB46, ZNF177, IRX1, ZNF219, ZNF90, HOXA9, ZNF136, ZNF625, STAT6, GLI3, TBX4, MEOX1, GLI2, HOXA3, MAFK, KLF4, POU4F1, ALX4, ZNF439, MITF, LTF, CEBPG, ZBTB37, PBX2, ZBTB44, HOXA6, NR3C1, ASCL2, CREB3L1, HNF1B, ALX1, PLAGL1, HOXA13, NFYC, NPAS2, ZNF747
Column: HSR2-8-e71283-s008.pdf-354-ETS1

Genes (46): HEY1, BCL6B, BACH2, ZNF26, SP2, ZNF433, SIX5, ATF6, GLI1, PCGF2, ZNF629, ZNF205, TIGD3, ZNF275, PPARG, NFATC2, ZNF503, ZNF850, ZNF207, BHLHE40, ATOH7, ZFP82, HES1, ZNF277, GSC2, ZNF280A, E2F7, SP100, NR5A2, TCF7, GATAD2B, AHR, KLF11, TLX1, SATB1, BMAL1, HOXC11, ZFP57, HOXB9, DNTTIP1, CREB3, TCF21, VDR, MYBL2, TEAD2, ZBTB5
Column: HSR2-8-e71283-s008.pdf-355-MAF

Genes (46): PRDM1, EOMES, RUNX2, ZNF354A, ZNF341, MYBL1, ZNF799, SOX9, MYCL, POU1F1, ATF7, ZNF230, ARID5B, KLF6, ZNF579, ZNF462, ZNF665, FOXE1, ZNF92, DBP, ZNF724, SP5, ZUP1, GATA3, MYOD1, FOXI1, MYC, ZNF93, MNT, ARID3A, TFEB, ZNF589, NR1D1, EPAS1, JAZF1, ZBTB7B, GBX2, ETV2, TERF2, CEBPD, HIF3A, HOXA1, E2F3, IKZF4, ZNF442, BHLHE41
Column: HSR2-8-e71283-s008.pdf-356-MEF2A

Genes (45): MEIS2, HAND1, KDM2A, ZNF776, HOXD9, SMAD1, GTF2IRD2B, ZNF778, ZNF354B, ETV4, HIVEP2, FOXC2, PURA, ZNF792, SAFB, ZNF296, ZNF846, OSR2, MLXIPL, KDM5B, ZNF513, ZNF852, KLF8, PBX3, ZNF627, SRY, GLIS3, MXD4, ZNF251, GATAD2A, TSHZ1, SOX7, ZBTB2, ZBTB3, SMAD3, ZNF764, NEUROG3, CUX1, KLF1, CCDC17, HOXC13, ZBTB38, ZGPAT, TEAD4, ZNF18
Column: HSR2-8-e71283-s008.pdf-357-FOS

Genes (45): SOX12, ZNF416, ZSCAN5C, GSC, ZNF703, MBD1, ZNF263, PAX8, NFIC, MESP2, PPARA, TFAP2A, CSRNP2, ZNF165, HOXB13, ANHX, HHEX, ETV1, HNF4A, ASH1L, NFAT5, ZNF407, ZNF841, ZNF581, TPRX1, VSX1, WT1, EGR4, HMG20A, ZNF2, ZNF347, FOXJ1, SREBF2, DLX3, ZXDA, HNF1A, ZNF208, ZNF662, ZIC2, ESR1, ZNF391, SMAD4, RAX, ZFP30, ZEB1
Column: HSR2-8-e71283-s008.pdf-358-E2F4

Genes (45): CDX4, NHLH1, EMX2, DMTF1, ZNF222, ZNF157, TFAP2C, MYRFL, ZNF248, MAFG, ZNF213, RHOXF2, ZNF714, ZSCAN25, KLF5, MYCN, ZNF224, PROX1, SALL2, GTF3A, ZNF558, MLXIP, ISX, THAP5, ZNF648, ZNF543, GATA6, BRF2, BHLHA15, EVX1, ZBTB12, GCM2, NR3C2, HSFY2, TCF24, HES7, PRDM15, ZSCAN30, RFX3, SALL4, ZNF45, ZNF487, ZNF783, ZNF432, ZNF587B
Column: HSR2-8-e71283-s008.pdf-359-ZNF497

Genes (46): ZNF598, POU5F1, ZIC5, ZNF429, PRDM2, DUXA, ETV5, PITX3, SP8, ZNF813, LIN28A, HOXB4, DMRT2, RARG, ZNF677, HMGA2, FOXB2, RFX4, ZNF669, CENPS, FOSL1, ZNF750, PRDM12, SP6, LHX5, KLF15, TET3, ZNF273, ERF, ZBTB42, ST18, PHOX2A, NEUROD1, ZNF415, BARHL2, GRHL1, BAZ2A, POU4F2, ARNT, MYB, SOX4, UNCX, EBF1, ZNF146, CREB3L3, ZNF609
Column: HSR2-8-e71283-s008.pdf-360-YBX3

Genes (46): ZNF470, GPBP1, HIF1A, IRX2, PAX9, ZNF461, ZNF48, ATF4, ESRRG, TBX22, POU2F3, LHX9, ZHX1, ZSCAN1, ELF2, TFCP2L1, IRF6, LIN28B, NANOG, ZMAT1, TBX2, PAX1, CPEB1, ZNF417, TIGD2, FOXD4L5, ASCL5, ZNF385D, LHX1, ZNF704, MAFF, PREB, HES5, CDX2, SPDEF, ZNF566, BMAL2, UBP1, ZNF528, CBX2, KLF9, FOXD4, ZNF75A, ZNF114, THAP10, GATA2
Column: HSR2-8-e71283-s008.pdf-361-DDIT3

Genes (46): ZNF70, MAZ, TBP, ZSCAN4, NFE2L3, GRHL3, ARID3C, NEUROD2, ZZZ3, ZNF804B, ZNF20, ZNF202, DUX4, HOXA5, ZNF592, ZNF74, PDX1, HSFX1, RFX2, SMYD3, ZBTB14, HOXA11, ZNF510, ZNF160, KLF7, ELF3, ZKSCAN4, GRHL2, ZNF468, SOX17, LBX2, ZSCAN21, DLX4, ZNF785, ZNF324B, ZNF843, HOXA10, LMX1B, ZNF584, FOXM1, PIN1, ZNF705B, NCOA1, PRDM4, TFDP1, ZNF568
Column: HSR2-8-e71283-s008.pdf-362-SRCAP

Genes (45): ZNF534, JRK, IRX4, ZNF134, NFE2L1, ZKSCAN2, HES3, NFX1, PAX6, RBAK, ZNF613, E2F1, ZFP28, FOXQ1, ZNF304, ZNF35, RORC, ZFP37, OVOL2, XBP1, ZNF317, PAX3, ZNF19, ZIC4, ZNF425, LCORL, SKIL, ZNF236, SOX18, ZNF133, POU5F1B, ZNF626, ZKSCAN3, MSGN1, RFX8, ZNF790, DZIP1, HSFY1, ZNF773, ZNF540, ZIC3, ZNF474, MBD3, SREBF1, HOXC9
Column: HSR2-8-e71283-s008.pdf-363-ZNF395

Genes (45): ZSCAN5B, PURB, SOX14, ZFP3, ZBTB6, ZFP69B, HOXC4, ZNF672, KMT2B, TGIF1, CENPA, KLF10, NR1I3, SALL1, USF2, EHF, HAND2, RBPJL, ZFP90, SPZ1, THAP8, FOXD4L4, ZNF365, ZBTB39, ZNF532, MNX1, FOXD4L3, NR0B1, GMEB2, ZNF491, ZNF426, ZNF302, FOXI3, ZNF678, ZBED5, ZNF99, BCL11B, TFAP2E, NHLH2, ZBTB4, HDX, ZNF223, POU6F1, HSF4, MYT1L
Column: HSR2-8-e71283-s008.pdf-364-IRF3

Genes (46): THYN1, GTF2IRD1, THAP1, MBD2, HMG20B, ZNF821, KLF13, FERD3L, ZNF582, ZNF174, ZNF689, TCF20, ELK1, SEBOX, ZNF763, AKAP8L, OVOL1, FOXP2, FOXP1, ZNF565, ZNF333, TBX15, FOXA3, FOXA1, ZNF274, ZNF33B, ZNF620, ZIK1, ZNF639, ZNF154, RFX1, REXO4, TERF1, ZFP69, ZNF143, ZNF681, OTP, POU2F1, MYT1, ZNF398, DMRTC2, ZNF483, NR1H2, ZNF71, VSX2, NR2C2
Column: HSR2-8-e71283-s008.pdf-365-CREBZF

Genes (44): SCRT2, ZNF546, ZBED11, DACH2, ATF2, FOXD3, TCF3, ZNF777, ZNF562, ZNF235, TLX3, ZNF385C, ZNF7, ZNF578, ZNF541, GTF2IRD2, CPXCR1, ZNF521, ATOH1, ATF1, ZNF285, CAMTA2, ADNP2, RHOXF2B, SNAPC4, ZC3H8, THAP7, HSF1, PKNOX1, HOXD13, ESRRA, ZNF512B, PLAGL2, ZNF668, ZNF256, ZBTB16, KLF14, ZFHX4, ESRRB, ZNF550, POU3F4, ZNF583, ZIM3, ZNF117
Column: HSR2-8-e71283-s008.pdf-366-ZNF784

Genes (46): JRKL, DMRT1, NPAS4, HEY2, ZBED4, ZFHX2, ANKZF1, THAP3, DRAP1, ZBTB35, ZNF454, ZNF691, ZNF24, ZNF226, ZNF493, ZNF212, HOXB1, CHCHD3, FOXK1, SCRT1, TFAP4, ZNF594, ZSCAN20, FOXO3, ZFX, ONECUT2, AKAP8, ZNF732, NAIF1, ZNF628, EBF3, ZNF555, SOX13, ZNF875, CASZ1, SMAD5, YY1, ZNF608, MAFA, TP63, FOXH1, HBP1, ZFP91, ZFP62, PBX1, GZF1
Column: HSR2-8-e71283-s008.pdf-367-ZNF707

Genes (45): FEZF1, ZIM2, ZNF343, INSM2, TBPL2, CXXC4, DEAF1, FOXF2, PA2G4, XPA, E4F1, KCMF1, L3MBTL1, HMGN3, ZNF526, SETDB1, ZNF804A, NFYA, ZNF420, ZNF41, ZNF860, VEZF1, PITX1, SCMH1, MYNN, KDM2B, ZKSCAN7, KIN, ZNF787, HOXC10, PAX2, GBX1, RHOXF1, CREB3L4, CUX2, ZNF621, ZNF730, ZNF266, E2F8, FOXA2, ZNF326, POU6F2, DPF3, ZNF549, ZNF716
Column: HSR2-8-e71283-s008.pdf-368-RREB1

Genes (46): ZNF696, CREB1, ZNF282, BARX2, CIC, ZNF30, MYF5, SIX1, ZNF34, ZNF709, SOX21, GTF2I, EN2, FIZ1, ZNF500, ZNF16, ZNF652, RLF, DMRTA2, ZMAT4, ZSCAN29, ZBTB7C, ZNF585A, LHX6, HEYL, ZNF324, HNF4G, ISL1, PHF20, ZFPM2, ZNF446, CSRNP3, FOXN3, ZSCAN31, NR2F6, ZNF610, SNAPC2, ZSCAN10, ZNF217, CLOCK, ZNF337, CDX1, FOXK2, FOXF1, THAP11, PHOX2B
Column: HSR2-8-e71283-s008.pdf-369-SP1

Genes (46): TBX6, ZNF687, NOBOX, SON, REST, NFYB, MBNL2, TFDP3, ZNF674, KMT2A, HOXB5, ZNF135, HOXA4, HELT, MYF6, RFX6, ASCL1, ZNF646, ZNF138, ZNF124, CDC5L, ZNF567, ZNF718, ZNF490, ZFP41, NANOGNB, SOX10, ZNF57, ZNF560, PATZ1, ZNF564, ZBTB22, MYSM1, HOXB3, ZBTB40, IRX5, DNMT1, ZNF664, ZNF486, FOXC1, ZBTB45, ZNF85, SIX4, HOXB6, ZNF408, ZNF514
Column: HSR2-8-e71283-s008.pdf-370-TEF

Paper: PMC12464728 (part 1 of 2)
